Paper: PMC7327087
Source: Rummagene, which extracts columns of genes from supplementary tables. Genes are given as human symbols even where the study used another organism, and not in the table's order.

Column: Data_Sheet_1.DOCX-2-TLDC1
Caption: transfection was confirmed by quantitative reverse transcription-polymerase chain reaction (qRT-PCR) analysis after 48 h (**Supplementary Figure 1**)  Click here for additional data file
Genes (50): GATAD1, ZBTB33, SLC43A2, GALNT6, IFT80, TTC14, GABRA3, STEAP2, CENPF, SUN2, DTD2, TBC1D30, KLHL24, ACSL4, MMP19, AP4S1, MME, L2HGDH, VPS53, GTPBP10, SOX14, U2SURP, SMYD4, PAK3, GK5, GPR171, XIAP, ANKRD54, NMD3, HIP1, AFF2, CPM, PCDH11Y, TYW1B, RBM48, DLK1, NALF1, KLHL28, PTCD1, AMMECR1, INHBC, BARD1, RNF13, SLC16A7, NXT2, PPP2R3A, H2AZ2, MCTS1, RBMS2, TYW1

Column: Data_Sheet_1.DOCX-2-CBX7
Caption: transfection was confirmed by quantitative reverse transcription-polymerase chain reaction (qRT-PCR) analysis after 48 h (**Supplementary Figure 1**)  Click here for additional data file
Genes (50): S100A2, TMEM236, EFR3A, HIC2, BEND7, CDKL5, EPC1, NOS1AP, AK3, ADARB1, LRRC74B, NFIA, TNRC6B, ATP8B2, USP9X, TMEM74, SH3KBP1, LRRC1, LMNA, ZNF264, MEF2D, KLF6, RET, LINGO2, KANK4, NPLOC4, TMEM121B, LCN10, ICOSLG, MPP7, KLF17, PKNOX1, ERCC6, TOB2, UCK2, CD1B, DCLRE1C, VSTM4, SNAP29, NEBL, LEPROT, GINS2, RAB3B, TOE1, TRDMT1, TTF2, ZNF33A, CKAP2L, CREM, ENTHD1

Column: Data_Sheet_1.DOCX-2-PIGK
Caption: transfection was confirmed by quantitative reverse transcription-polymerase chain reaction (qRT-PCR) analysis after 48 h (**Supplementary Figure 1**)  Click here for additional data file
Genes (50): RASSF5, SETDB1, PELI2, ADCY2, ANKH, PRKAR2A, PRKACB, F2R, PLEKHA8, NMNAT2, GPR161, C1QTNF3, DENND5B, GTF2H5, MDM4, DCAF5, TC2N, ZFYVE16, RBM25, LRRC2, ZNF621, EFCAB11, IPO9, CALM1, POGK, CDH12, HEMK1, DDHD1, FOXN3, MYRIP, CDK4, WIPF3, FGD4, IFI44L, RASGRF2, C1RL, TRIP13, SMC4, SH3GLB1, CREB5, SP4, PPHLN1, IPCEF1, CACYBP, TULP4, GLUL, DHRS7, IQCE, VIPAS39, CCDC125

Column: Data_Sheet_1.DOCX-2-IL17RB
Caption: transfection was confirmed by quantitative reverse transcription-polymerase chain reaction (qRT-PCR) analysis after 48 h (**Supplementary Figure 1**)  Click here for additional data file
Genes (50): CLOCK, UQCRB, HBS1L, FNDC5, NT5DC1, GINS4, CHIC2, RUFY3, GABRA4, PAG1, FRYL, KIAA0408, HOOK3, RRAGD, PRDM1, VEZT, UBL4A, SESTD1, LIN28A, SGCB, DCAF4L1, PERP, RASSF6, MEAF6, AKIRIN1, SLC2A12, VCPIP1, ESR1, LIN54, KIF4A, LDAH, SGK3, EPM2A, PHACTR2, DAPP1, ZBTB8A, VSIG10, TRAF3IP2, WDFY3, SOCS2, ZC2HC1A, ELOC, PHACTR4, CCDC170, ARL1, LPGAT1, OSBPL8, CMKLR1, SOBP, AATF

Column: Data_Sheet_1.DOCX-2-CAPN13
Caption: transfection was confirmed by quantitative reverse transcription-polymerase chain reaction (qRT-PCR) analysis after 48 h (**Supplementary Figure 1**)  Click here for additional data file
Genes (50): ABHD18, TMEM223, CELF1, ZNF516, DGKI, NRXN1, GYPA, ZNF626, KCND2, TMEM192, PREPL, IFT22, ZNF655, PARD6G, MRI1, ZNF101, UNC13A, COG5, IL27RA, SLC13A1, ZNF563, CUX1, SLC43A1, NWD1, PRKD3, SMIM21, PNPT1, POLR2E, CEP41, JADE1, ZKSCAN1, FNIP2, TMEM168, GOSR1, PAPOLG, COL25A1, HSPB1, TMEM97, MMP28, MTX1, FAM114A2, PHF12, MFAP3L, ZFP91, CREB3L2, UBR5, ZFP82, JAKMIP2, NAA15, BBS12

Column: Data_Sheet_1.DOCX-2-NFIC
Caption: transfection was confirmed by quantitative reverse transcription-polymerase chain reaction (qRT-PCR) analysis after 48 h (**Supplementary Figure 1**)  Click here for additional data file
Genes (45): ZNF426, KRT18, ELAVL1, SNED1, HLA-B, PLIN3, SLIRP, SECTM1, ACAN, HSPB7, PTGS1, HTR2B, HAPLN3, BTBD9, PGM3, TAGLN, PAQR8, DDT, FKBP5, H2BC14, KIF20A, IFITM3, ACTA2, AURKA, SDC4, PRC1, COX8A, PSG7, SHFL, CNN1, TPM2, ELAVL3, RAB23, RPL7L1, CHCHD2, DAP3, TIPARP, PIAS4, IFITM1, EYS, PTTG1, KCTD20, FAM43A, NUAK1, SNRPB

Column: Data_Sheet_1.DOCX-2-JUNB
Caption: transfection was confirmed by quantitative reverse transcription-polymerase chain reaction (qRT-PCR) analysis after 48 h (**Supplementary Figure 1**)  Click here for additional data file
Genes (47): TP53I11, IFITM2, GREM2, HLA-C, ATP6V0B, TGFB1I1, ANO3, SEC61G, MYADM, SEMA7A, DTL, PLAAT4, IGFBP6, TPI1, TNFRSF12A, B3GAT3, TUBB4B, IFI6, TOP2A, TK1, H3C2, SLC14A1, CYB561A3, MUC1, RPLP2, LMOD1, SPOCD1, TUBB3, PLK1, SLC61A1, GSTP1, DLGAP5, WDR83OS, RELN, RPS10, SEC61B, CLDN11, NENF, RPS5, EMILIN1, H3C11, PBK, TUBA1C, PLK2, LGALS1, TYMS, BUB1B

Column: Data_Sheet_1.DOCX-2-EFEMP2
Caption: transfection was confirmed by quantitative reverse transcription-polymerase chain reaction (qRT-PCR) analysis after 48 h (**Supplementary Figure 1**)  Click here for additional data file
Genes (46): HMGB2, LSM2, LIF, EMP2, SLC39A1, RBX1, LCN2, KLHL12, TK1, MCM7, RGS5, CHD1L, UBE2Q1, TRIP13, SCGN, FDPS, PARP1, MICB, TTK, RDH5, SRXN1, HLTF, CANT1, POLR3C, KHDC4, CLIC1, ATP6V1C1, CCT3, DUSP12, FANCI, TAGLN2, BUB1B, CCNB1, NEDD4L, TUBG1, MEP1A, POGK, CD34, VPS45, CLN3, STIP1, CCNA2, GMPS, GOLPH3L, CLDN15, TRIM24
